Paper: PMC12009618
Source: Rummagene, which extracts columns of genes from supplementary tables. Genes are given as human symbols even where the study used another organism, and not in the table's order.

Column: AJP-14-746.nxml-Table_1-Name
Genes (5): GAPDH JUN SNAI1 SNAI2 VIM
